Gene lists read by software from the paper's tables and supplementary files (Rummagene). Names were converted to human gene symbols, whatever the organism studied; row order is not kept.

Genes (6): CD163 CD63 CD80 CD86 MRC1 TSG101
Column: 13287_2025_4247_MOESM3_ESM.docx-1-Gene

Paper: PMC11934612
